Paper: PMC11177762
Source: Rummagene, which extracts columns of genes from supplementary tables. Genes are given as human symbols even where the study used another organism, and not in the table's order.

Column: fphar-15-1413463.nxml-TABLE_1-Gene
Genes (5): ADCY10, APLNR, GAPDH, GNGT1, PIK3R2
